Paper: PMC7254551
Source: Rummagene, which extracts columns of genes from supplementary tables. Genes are given as human symbols even where the study used another organism, and not in the table's order.

Column: v1.xml-Table_2-Antigen
Genes (6): CD19, CD22, CD37, CD5, TNFRSF17, TNFRSF8
